Paper: PMC10769395 (part 6 of 6)
Source: Rummagene, which extracts columns of genes from supplementary tables. Genes are given as human symbols even where the study used another organism, and not in the table's order.

Column: media-3.xlsx-S3A_Repressed_EF_TF_genes-Ebegboni_et_al_Supplemental_Table_S5A_Transcription_factor_genes_-_Increased_expression_following_depletion_of_EWSR1_FLI1; media-3.xlsx-S3A_Repressed_EF_TF_genes-Unnamed_2; media-3.xlsx-S3A_Repressed_EF_TF_genes-Unnamed_7; media-3.xlsx-S3A_Repressed_EF_TF_genes-Unnamed_12
Caption: proteins with bona-fide DNA binding activity (25) and determined that 128 encode transcription factors (**Supplemental Table S3**)  Supplemental Table S3: EWSR1::FLI1-regulated transcription factor genesA: Transcription factor genes - Increased expression following depletion of EWSR1::FLI1 (Repressed EWSR1::FLI1 transcription factor (TF) genes)B: Transcription factor genes - Decreased expression following depletion of EWSR1::FLI1 (Activated EWSR1::FLI1 transcription factor (TF) genes)
Genes (67): KLF7, MEIS3, PPARD, KLF10, TCF7L2, KLF5, TEAD3, NR3C1, ZNF655, MXD4, ZNF425, MAFF, VDR, BHLHE40, CREB3, PBX3, KLF6, MSX2, RARB, ETS1, STAT2, MEOX1, HIC1, NPAS4, FOXN3, FOXC1, ATF3, NPAS2, CREB3L2, NFAT5, TRPS1, AHRR, NFATC2, TEAD1, SMAD3, CREB5, TSHZ1, MXD1, CREB3L1, GRHL3, NFKB1, HIVEP2, NKX3-1, BNC2, MBNL2, ZNF697, JUNB, ZBTB43, EPAS1, HIVEP1, JUN, KLF2, ARNT2, SNAI2, ZNF503, RUNX2, FOXD1, ZNF467, FOSL2, RORA, CEBPD, HEYL, KDM5B, IRF1, ZEB1, ARID5B, ZBTB46

Column: media-3.xlsx-S3B_Activated_EF_TF_genes-Ebegboni_et_al_Supplemental_Table_S5B_Transcription_factor_genes_-_Decreased_expression_following_depletion_of_EWSR1_FLI1
Genes (61): HOXD8, ONECUT2, ZNF114, SP4, THAP10, MYCN, E2F2, E2F1, MYB, E2F8, ZNF497, ZNF695, POU3F1, POU3F2, ZNF850, ZNF30, HES6, ZNF519, ESRRB, MYBL2, NR0B1, TFAP2B, CENPS, NKX2-2, ZNF718, ZNF878, MESP1, ZNF852, PAX7, CENPA, E2F7, RAX, BCL11B, ISL1, PAX6, FLI1, BARHL2, RFX2, FEZF1, TIGD3, BHLHE22, FOXD3, SOX2, FOXM1, CEBPG, KLF15, CEBPB, NFATC3, ZNF684, DLX5, NKX6-1, CENPX, DLX6, MXD3, ZNF331, CBX2, TFAP4, ZNF165, EVX2, HOXD13, DNMT1

Column: media-3.xlsx-S3B_Activated_EF_TF_genes-Unnamed_2; media-3.xlsx-S3B_Activated_EF_TF_genes-Unnamed_7; media-3.xlsx-S3B_Activated_EF_TF_genes-Unnamed_12
Genes (60): POU3F1, NKX6-1, NFATC3, THAP10, PAX7, ISL1, ZNF497, TIGD3, ZNF695, MYCN, ZNF331, CENPS, SOX2, CEBPB, RFX2, ZNF114, CEBPG, DLX5, RAX, ZNF519, TFAP2B, NR0B1, MXD3, CENPA, FLI1, ZNF852, E2F7, BCL11B, ZNF718, ZNF165, DNMT1, E2F2, FOXM1, FOXD3, E2F1, HES6, BARHL2, MYBL2, E2F8, BHLHE22, NKX2-2, ZNF850, SP4, ZNF684, PAX6, KLF15, EVX2, DLX6, FEZF1, MESP1, TFAP4, ZNF878, MYB, CBX2, POU3F2, ONECUT2, HOXD8, HOXD13, ESRRB, ZNF30
